Gene lists read by software from the paper's tables and supplementary files (Rummagene). Names were converted to human gene symbols, whatever the organism studied; row order is not kept.

Genes (1132): ASB8, HSD17B7, TAGLN3, NUDT4, FAAP100, MYCBPAP, ARK2C, RAB1B, DPP8, PML, WDR25, ANKRD37, ARL2, RHPN1, C12orf43, CAMKK2, ATAD2, MRPL10, ZNF397, RAF1, POLL, CD24, PFN1, DPYSL2, MIPEP, RAD51C, EME2, RPS18, EMP2, FAABTP, RDH11, MAPT, NLN, IFTAP, UBL4A, RWDD2B, ELOVL6, TTI1, TFAP4, KLHL24, DOP1B, SHC4, TMOD3, LRP8, ADGRD1, CCDC106, SMC4, TIMCC, SLC9A9, RBFOX2, AP3S2, BORCS7, GARIN5A, KIF23, C1orf198, SNAPIN, IRGQ, TMEM8B, CARF, PGAP3, SRP9, PPP1R14B, ADAMTS16, CASQ2, DNAAF11, ESYT2, MVK, RABGGTB, MAPRE3, RIT1, SLC26A6, STK36, CALM2, TMEM145, COQ8A, C1orf53, ANP32B, CEP63, SYNM, STIM1, FOXM1, SDF2, SAT2, HEMK2, TCTA, PIGP, TPP1, MRPL2, PHF7, COPG2, ALDOA, SRM, PUSL1, MRPL12, CKAP2L, STAT1, PRKAB2, MAD2L1, PNPLA7, ATOSA, ANAPC16, GSTZ1, TRA2A, SEMA3A, NME1, SLC40A1, COG7, CCNB1, NT5C, RAB31, MYADM, NSDHL, C6orf118, INTS6L, REEP2, BBS10, RALB, RETREG1, RAB2B, SGTA, SETMAR, TMEM35A, PRR11, GDPD1, HLF, MPZL3, SCAP, DCUN1D2, GLT8D1, TM7SF2, GNG4, TTL, BAG1, SLC20A2, NCAPG, FBXW9, PLCD1, GGACT, KMT2E, TGFB1I1, IMPA1, ATXN3L, LGALSL, HERC3, UHRF1, FTL, CRACD, IQGAP1, MGST3, RTN4, SANBR, PKIA, TECPR2, ACSL5, YIPF4, NCAPD2, SLC7A1, DDAH2, ABCG1, TBC1D9B, ANAPC13, ZNF426, CCDC91, PCDHA11, CFAP46, NTAN1, SEC22B, SLC16A3, IQCC, CCND1, PLAAT1, YWHAZ, NAGA, HNRNPH1, PLCH2, AP2M1, AAR2, XBP1, HYCC1, WSB2, TMEM131L, FGD4, ZNF274, GPR176, NBN, GPC1, TTK, RNF6, GPR107, CDC42, SP2, PYROXD2, SFRP4, PNMA8A, CCDC17, OAZ2, WDR11, SEC23A, SEC23IP, RDH14, PDXK, SRGAP1, ADAM19, FAM229B, GPR26, GUCY1A2, CNTN6, SLC20A1, MARCKS, CLEC2L, ADCK2, CORO1A, CBR4, KCTD10, TMEM80, PFN4, COQ7, COL11A1, YBX1, UQCRH, HNRNPAB, FSD1L, CCNQ, CYB5D2, EIF4A1, TRUB2, RBMX, SBK1, WDFY2, CASD1, DHRSX, MKI67, DPYSL5, FDPS, LZTR1, RPS19, RNF123, DBF4, SULT2B1, CENPT, ATP11C, SAMD10, WASHC3, COX20, GSTM2, FXYD6, ZKSCAN4, CCNA2, OPN3, RNASEL, PEX7, MAPK7, CDCA5, CD34, ATPAF2, EXT2, NRAS, PDE7A, FAN1, PPM1F, DNAAF19, CEP162, FBXO7, NKAIN1, ABCB8, PCDHB5, ITGA9, SPDYA, DDX47, NOP16, TRIM37, SLC2A6, ACAT1, BASP1, CENPF, PSMF1, PDHA1, TUBB2B, STUM, ESRRB, CSF1R, EFNA3, AMACR, MRPL27, TRAF4, TUBA1A, XPO1, RPL27A, MED9, TRAPPC12, ST6GAL1, CLCN7, ADAM15, UCHL1, WNT7B, DBNDD1, SPICE1, KIF18B, TUBA4A, HMGCR, FLNA, COQ8B, ACAT2, NACAD, SELENOI, TRIM59, SSC5D, NAA10, LRRC73, HERC4, UBE2I, NMNAT3, STARD4, CDKN1B, FAM111A, ICMT, PIK3R4, CDKN1A, ZWINT, PHIP, PANK1, GRAMD2A, PDE4D, RIC3, CLEC18A, ATP6V1C1, COPS7A, CSNK1G1, ZNF821, KPTN, TBC1D16, MRPL55, FNDC9, NAGK, B4GALNT4, GALE, CCDC157, OLFML2B, TMSB10, ZNF382, KCTD20, UBE2E3, PLK4, ARHGDIA, PPP1CA, KIF21B, NUDT15, SGSH, BACH1, ZNF414, RAB3GAP1, ZYG11B, NCALD, SEPSECS, AKAP13, MLLT11, RCOR3, HNRNPA2B1, IFT122, DDX5, H1-2, RFX3, NARF, KIF11, EEF1G, CTPS2, ABHD10, SEL1L3, TTI2, COL22A1, FBXO30, CLIP2, RNF4, JPT1, ENPP5, TUBA1B, NAMPT, NECAB2, TOP6BL, GNPTAB, MOB3A, MPHOSPH9, NR1D1, PLPPR3, DMRTC1B, RPS24, EMC9, EDEM1, GDI1, ETV1, ARHGDIG, VCAN, ERO1B, B9D2, ZFP30, CGREF1, TSPAN33, COA8, FAM124A, B3GNT5, FHL3, SLC38A3, TTC8, BIRC5, PCGF3, KCNK10, M6PR, ATAD3C, NUP42, FAM117A, PLEKHO1, FAM227B, FKRP, ASPM, SLC60A1, SLC25A1, MTSS1, RPL41, ARMC6, ALG14, ESCO2, GLI1, TRAPPC9, PRKAG1, WWP2, PIF1, TSLIG3B, KIAA0408, RBSN, CDC42EP2, STON2, STX17, ARHGAP22, NSUN4, YWHAG, SLC50A1, RPS4X, FAXC, PGAP6, PCBP4, GABARAP, RSRC1, CEP250, FICD, EID1, COL15A1, STX6, RACK1, RING1, SCNN1A, CCT4, PACRGL, ZHX2, TMOD2, BACH2, SYTL4, H2AX, PLCXD2, NR1D2, SBDS, RPS11, VLDLR, RALGPS2, HLA-F, SOX5, NDRG4, EEF2K, DPY19L4, ENDOV, RAP2A, NSG1, NUSAP1, MIDN, GANC, SC5D, PIBF1, NASP, NAA38, ZPBP, TLCD3A, ACSF3, FABP7, RGS2, TPI1, MZF1, TRPC1, PPIA, AURKB, ZNF7, ACTMAP, HMBS, GRAMD1A, KIAA0319L, UBE2D1, PPP1R3F, SDAD1, SHOC2, TARDBP, DYNLL1, TBC1D22A, RPS26, LPL, ITIH3, GSTO1, GPRASP3, SLC4A10, HMGCS1, CSNK2A2, OMG, SLCO5A1, CFAP96, SRD5A3, VWA8, ZNF711, TUBB4B, KIF6, GSTM4, GCA, POLR3K, TMEM248, CLCC1, ACSBG1, NPHP1, RPL12, RALA, LHPP, DCAF12L2, APEX1, VDAC3, MTHFSD, LRPAP1, NAT14, RELT, SIAE, RTN2, RESP18, FUCA2, TRIM41, B3GALT6, MROH8, MAST2, TMEM209, RUFY3, ZNF385B, VOPP1, GHITM, EIF1AX, FLOT2, AP1B1, PSKH1, DNAJC27, SIL1, MAN2B2, HABP4, C19orf12, TGOLN2, SRPK1, PTRHD1, RPL10A, VASP, P4HB, CFAP97, MEX3D, HRAS, MKNK1, SWSAP1, TMEM18, PEF1, ADI1, CFAP61, DCLRE1A, AMER1, BUB1, DHRS7B, ITSN2, PHAF1, GPLD1, MSL1, PIMREG, PSAP, ANKRD13B, ATL1, MFAP3L, STMN4, EEF1B2, TCEAL9, SREBF1, TOMM20, GNB1, DHCR7, AMY2B, IRF1, SLC7A3, ATG9B, PDSS1, SGO2, MAP1LC3A, TBCEL, ALDH5A1, YIPF2, ALKBH3, PCDHB12, CCDC149, SLITRK2, NPC2, SLC27A3, MVD, PDE4DIP, STIMATE-MUSTN1, PPP2R2B, PFKFB2, NCAPG2, RUNDC3B, ST7, LIX1L, VEZT, PCDHA9, MARCKSL1, IVNS1ABP, CCDC186, CDC14B, CDK9, LRRC40, CUL9, SLC35B3, PRKAG2, ARMCX1, SND1, KAZALD1, EXOSC8, NT5C3A, STAU2, TXNL4B, GYS1, SLC39A10, CIP2A, PCID2, CPLX1, YBX2, USPL1, KIF20B, KIF22, PMVK, NUP210, PCED1A, NECAB1, ESPL1, PAK5, DMAP1, MINDY2, ANKRD34C, INO80C, NRGN, VASN, NLRX1, CDC42EP3, GNB4, RHOU, COL5A2, TTC9B, GNG2, BZW2, PARD6B, VEGFB, MEX3B, MEF2C, PEX1, NUMBL, NPHP4, IDH1, DTWD2, MASP1, ACSL4, ASCC1, NEURL1B, CLN6, DDX59, SNX19, SNX21, CDO1, ZSWIM1, TXNDC17, RETSAT, PIGQ, SARS2, IFT22, CACNG5, ZFP57, TTC22, WDR41, SCRT2, POLH, HEY1, DNAJC16, TPM1, OGDHL, PPA1, CEP83, TMEM260, SQLE, DPYSL3, CENPA, CIBAR2, PFKP, MAGED2, PPP1R1A, RO60, ZFP90, RBM41, PYROXD1, CDK5R1, CHML, ATF4, CYP51A1, SNURF, TMEM120A, SLC29A4, NOP2, LMO3, POU6F1, TBC1D20, AP2B1, DGUOK, EBP, UPF3A, KPNA1, PCDHB4, CRMP1, DSTYK, TLK1, CSTF2T, CEMIP, DCLK2, TNIP1, SBF2, CDC42BPG, VPS52, KCNQ4, ARHGAP33, HNRNPDL, TSR1, TLNRD1, SPEF1, LIN9, IFT52, KATNAL2, FDFT1, PIK3R1, GLB1L, UBAC2, HOOK3, ADISSP, AACS, TMEM196, MIF, FAHD2A, MSMO1, MPV17L2, MAPDA, IFIT1B, SPIN1, TFRC, HECA, TSC22D1, ARRDC3, FAM184B, TEKT4, CHD1L, SGMS1, DRC3, KCNQ3, CYB5A, ING1, MLST8, AKIRIN2, CD180, ZDHHC2, RBM15B, APMAP, RRM2, HAUS8, RGS7, DGLUCY, TMEM183A, CACNG4, GPR146, OTULIN, PRELID1, ADCY1, NUDT9, KCNQ5, MYO1C, SUPT6H, CFAP119, GNPTG, FAM219B, PDGFB, NUDT14, CHRAC1, GTF2IRD2, LYPD1, CAV1, ADCK1, ITM2C, CLIP4, TTLL13, PCYT2, RBM33, SKA1, TRPM4, AGBL5, GAA, EHBP1L1, MAD1L1, SNX14, CCDC28B, MRPL18, HAP1, GEN1, SMG9, PLXNA3, MAPK11, MEX3A, RPL13A, PIEZO1, PTPN9, HEMK1, SLC12A9, MYO19, CACNG7, SHKBP1, ZFP2, DYNC1I2, MED16, TUBA8, DLEC1, B3GALNT1, ARMH3, C11orf87, LDHA, ORC3, EIF3J, ELMOD2, PPP1R18, ECT2, FUNDC1, NEIL3, GPATCH4, CDKN2D, CENPE, DNAH1, SPC25, CDCA8, OAS1, PAPLN, URGCP, DTD2, GNG3, TTLL11, SRGAP2B, TPM4, ANP32E, SGO1, LTBP3, PPP2R2D, UBE2C, REEP1, PEX14, RHOQ, LDLR, L1CAM, INSIG1, SDF4, EMC8, ANP32D, CLPX, LRP11, SPOP, MCFD2, TBCE, GAB4, KLF13, TPX2, DPF1, UBQLN4, RNF19A, DYNC1LI1, ARHGEF33, SLC35F6, PDS5B, FNBP1L, TTC38, RCN1, GNL3, MIS18BP1, DPH6, MGAT2, MTG1, C20orf173, CCNB2, PADI2, VPS45, CASP3, FARP1, KLF12, CISD3, NSG2, SLK, AGBL3, TOP2A, KNL1, DERL1, ARPC5, NREP, BBS2, ERCC6L2, ARSG, FKBP4, USP22, ZNF18, STMN3, TP53, ABHD16A, E2F3, KLF8, HMMR, FABP5, GOLGA5, CDCA2, SCRN3, MYO1B, FKBP3, ANKRD11, RPL23, TRIM35, RAD9B, MKS1, TTPAL, YWHAH, IMPDH1, MRPL48, LMNB1, NSUN7, PPP1R3C, ZNF790, SRSF3, ZNF717, GAP43, C2orf80, SLC16A4, ZDHHC1, TMEM97, CCN2, LIMS1, SLC9A8, TSLIG3C, TBXT, ZNF786, CEP55, TUBB, PANX1, NOP56, ERC2, PPIP5K1, CYB5R3, SHTN1, UCK2, ADD3, SHROOM2, GLYCTK, TSBP1, DARS1, ERN1, ZNF562, CLIC1, BOLA2, BTD, OXCT1, RANGAP1, ATPAF1, PLEKHA3, CYBC1, PHKA2, GALNT11, CACNA2D4, SHC3, ZNF446, RIC8A, MINDY4, TUT4, HDAC11, CAMK2G, PPP2R2A, LMO2, ECHS1, SLC2A14, PIGG, DCX, SPRY4, SAXO6, IFT80, CCNT1, SUPT7L, TMEM151B, CCNG2, DSE, TMEM181, FSTL1, HSPH1, RAPH1, C17orf75, DYNLT1, DNAJB12, IFT81, VASH1, NELFCD, CGRRF1, ARHGEF39, MYL6, PCDHA10, RAPGEF6, ADAMTS8, KLF7, USP30, DYRK2, SCN3A, TMEM161A, METTL14, SYAP1, JAKMIP2, TRIM67, MBTPS1, NEGR1, GDF11, MYO9A, ZMYM1, NPRL3, CGN, ERLEC1, PPP2R5B, PICALM, PIGB, ARMCX3, TAF6L, TKFC, ULK2, RASGRP3, LANCL1, PIK3C2B, BCKDK, BOK, GALK2, MMP15, THAP2, HS3ST1, PCDHA13, CSRP2, RHOBTB1, IMMP2L, ZFTA, CCDC71L, TMEM200A, SLC46A1, RPS6KL1, MORF4L2, RHOBTB3, SAPCD2, LSM11, DELE1, CCDC177, YEATS4, TIMM29, JAM2, DLGAP5, EIF4H, PRC1, NIT1, ZER1, MATCAP1, UGDH, SMARCAL1, H1-0, SLC26A11, MTURN, LGALS3BP, TRIB2, ACTB, PCLAF, YBX3, GNAI3, PRKAA2, CCDC184, SYBU, DDRGK1, NACA2, DYNC2I1, CCT3, TRIOBP, ATP5F1B, WDR35, FLOT1, BDH1, ADD2, STMN1, NOSIP, PRKD3, APC, REEP5, TMEM175, RAD9A, DHPS, INCA1, IDUA, NQO1, TXNRD1, STARD8, PLSCR3, ELAC1, RNFT2, PRDX2, PPP1R8, PBX4, FCHO2, ATP5IF1, UBXN8, TM9SF2, TOMM40L, CDCA3, EFR3A, MAP7D2, GMCL1, ABITRAM
Column: elife-61531-supp3.xlsx-F-cortex-striatum-aNSCs-Unnamed_1

Paper: PMC7939550 (part 3 of 3)
